Source: Rummagene, which extracts columns of genes from supplementary tables. Genes are given as human symbols even where the study used another organism, and not in the table's order.

Genes (6): C2 C3 C4A C5 C6 SLC10A4
Column: tp2015118x3.xlsx-SITI1_Patients-SI_Table_1_Description_of_clinical_information_available_for_control_and_SZ_patients
Caption: Click here for additional data file

Genes (283): ABAT ABHD12 ABI2 ACAA1 ACADVL ACOX1 ACOX3 ACP1 ACTL6A ADGRG1 AGL AKR1B1 ALDH18A1 ALDH6A1 ANK2 API5 APPL1 ARHGEF2 ARHGEF6 ASMTL ASNS ATP6V1A BAG2 BTF3 CALD1 CAP1 CAPZA1 CCT2 CCT3 CCT4 CCT5 CCT6A CCT7 CCT8 CDK5 CHD4 CHERP CHID1 CHORDC1 CKAP4 CLIC1 CLIC4 CNN3 COPG1 COPS4 CPSF3 CPSF6 CPT2 CSE1L CSRP2 CTNND1 CTPS1 CYFIP1 DCAF8 DCAKD DCLK1 DCLK2 DDAH1 DDX21 DDX42 DDX5 DHX9 DKC1 DNAJA1 DNM2 EEF2 EFTUD2 EIF1 EIF3A EIF3F EIF4A1 EIF4A3 EIF6 EPHA2 EPRS1 ETF1 EXOC4 FADS2 FBL FDXR FEN1 FHL2 FIS1 FKBP4 FLNA FLOT2 FN1 FTSJ3 FUBP1 G6PD GAPDH GBA1 GCA GDI2 GET3 GLUL GLYR1 GNA13 GNAO1 GNAS GOLGA2 GPC4 GPX1 GRWD1 GTPBP4 GYS1 HADH HK1 HNRNPA0 HNRNPM HPRT1 HSDL2 HSP90AA1 HSP90AB1 HSP90B1 HSPA2 HTRA1 HYPK IGF2BP1 IGF2BP3 ILF2 IMPDH2 IQGAP2 ISG15 ITPR2 KHDRBS1 KIF1A KIF2A KIF5A KPNB1 LAP3 LBR LLGL1 LMAN1 LMNB2 LPCAT1 LSM1 LSM4 MANF MAP1A MAPK1 MAPK14 MAT2A MSH2 MSMO1 MYH10 MYH9 MYL6 MYO5A NAGLU NASP NHLRC2 NLGN3 NMT1 NOP58 NPM1 NT5C NT5DC2 NUDCD1 NUMA1 NUP54 NUTF2 NXN PA2G4 PC PCBP1 PCBP2 PCNA PDCD6IP PDCL3 PEA15 PHF6 PHYHIPL PIK3C2A PKM PLCB3 PLRG1 PMVK PNN PON2 PRCP PRKAA1 PRKAR1A PRMT1 PRPF19 PRPS1 PSMA4 PSMD1 PSMD13 PSMD2 PSMD5 PSMF1 PTBP1 PTGES3 PYCR1 RAB31 RABL6 RACK1 RALB RALY RANBP3 RBM25 RPL10 RPL10A RPL12 RPL21 RPL22 RPL23 RPL27 RPL3 RPL30 RPL36 RPL7 RPL7A RPLP2 RPS11 RPS12 RPS25 RPS3 RPS8 RRBP1 S100A10 SACS SALL1 SARM1 SCRIB SEC13 SEC22B SEC23IP SF1 SF3A1 SF3B3 SF3B6 SFPQ SGPL1 SH3BP4 SLC1A3 SLC3A2 SLC6A9 SLC75A1 SMARCC1 SND1 SNRPD1 SNRPD2 SNX27 SNX3 SPECC1 STXBP3 SUGT1 SUMO1 SUPT16H TAGLN TCP1 THOC6 THOP1 THRAP3 TMA7 TMED4 TMLHE TMPO TMX1 TOP2B TPD52L2 TPM2 TPM4 TPP2 TPR TTC28 TTLL12 TUBB2B TUBB8 U2AF2 UBA2 UFL1 UQCRH USP14 USP47 VPS26A VPS35 VWA5A WARS1 WASHC4 WASL
Column: tp2015118x3.xlsx-SIT2_LCMSMS_Control_vs_SZ-Unnamed_2
Caption: Click here for additional data file

Genes (1782): AAAS AAK1 AARS1 AARS2 AASDHPPT AASS ABCE1 ABCF1 ABCF2 ABHD10 ABHD11 ABHD16A ACAA1 ACACA ACAD9 ACADM ACADVL ACAT1 ACAT2 ACBD3 ACIN1 ACLY ACO1 ACO2 ACOT7 ACOX1 ACSL3 ACSS1 ACSS2 ACTA1 ACTA2 ACTC1 ACTG2 ACTL6A ACTN1 ACTN4 ACTR2 ACTR3 ADAR ADD1 ADGRG1 ADGRL2 ADH5 ADK ADNP ADSL ADSS2 AFDN AFG2A AGL AGO1 AGPAT1 AGRN AHCY AHNAK AHSA1 AIFM1 AIMP2 AIP AK1 AK2 AK3 AKAP12 AKAP13 AKR1A1 AKR1B1 AKR1C1 AKR7A2 ALDH16A1 ALDH18A1 ALDH1B1 ALDH2 ALDH3A2 ALDH5A1 ALDH6A1 ALDH7A1 ALDOA ALDOC ALG9 ALYREF AMPD2 ANAPC1 ANK2 ANK3 ANKS1A ANP32A ANP32B ANP32E ANXA1 ANXA2 ANXA5 ANXA7 AP1B1 AP1G1 AP2A2 AP2B1 AP2M1 AP3B1 AP3D1 AP3M1 AP3S2 APBB1 APEX1 API5 APLP2 APMAP APPL2 APRT ARCN1 ARF1 ARF3 ARF4 ARF5 ARFGAP2 ARFIP1 ARFIP2 ARHGAP12 ARHGAP17 ARHGDIA ARHGEF1 ARHGEF10 ARHGEF2 ARHGEF7 ARID1A ARID2 ARL1 ARL3 ARL6IP1 ARL6IP5 ARL8A ARL8B ARMCX3 ARPC1A ARPC2 ARPC3 ARPC5 ARSB ARVCF ASCC2 ASNS ASPH ATAD3A ATF7IP ATIC ATL1 ATP13A1 ATP1A1 ATP1A3 ATP2A2 ATP2B1 ATP2B4 ATP5F1B ATP5F1C ATP5MF ATP5MG ATP5PB ATP5PD ATP6AP2 ATP6V0A1 ATP6V1A ATP6V1B2 ATP6V1E1 ATXN10 B3GLCT BAIAP2 BANF1 BASP1 BAX BAZ1B BCAT1 BCCIP BCL9 BCLAF1 BIN1 BIRC6 BKGD BLMH BLVRA BROX BSCL2 BTF3 BTF3L4 BYSL BZW1 BZW2 C1QBP CA2 CACYBP CAD CADM1 CALD1 CALR CALU CAMK2D CAND1 CAND2 CANX CAP1 CAPN1 CAPN2 CAPN5 CAPNS1 CAPRIN1 CAPZA1 CAPZB CARHSP1 CARM1 CARS1 CARS2 CASK CAST CBS CBX1 CBX5 CCAR1 CCAR2 CCDC22 CCDC47 CCDC50 CCS CCT2 CCT4 CCT6A CCT7 CCT8 CD99 CDC34 CDC37 CDC42 CDC42BPB CDC42EP4 CDC73 CDH2 CDK13 CDK5 CDS2 CDV3 CELF1 CELF2 CELF6 CELSR2 CEMIP2 CENPV CEP170 CERS2 CETN2 CFDP1 CFL1 CFL2 CHAMP1 CHD4 CHERP CHID1 CHMP4B CHORDC1 CHTOP CIAO1 CIAO2B CIAPIN1 CIP2A CIRBP CISD2 CKAP4 CKAP5 CKB CLASP2 CLGN CLIC1 CLIC4 CLNS1A CLPTM1 CLPX CLTA CLTC CMBL CMPK1 CNBP CNDP2 CNN2 CNN3 CNOT11 CNOT12 CNP CNPY2 CNTFR COASY COG7 COL6A1 COMMD2 COMT COPB1 COPB2 COPE COPG2 COPS2 COPS3 COPS4 COPS5 COPS6 COPS8 CORO1A CORO1C CORO2B CORO7 COTL1 COX4I1 COX5A CPD CPNE1 CPNE3 CPSF3 CPSF6 CRABP1 CRACD CRAT CRB2 CRIP2 CRMP1 CRYZ CS CSE1L CSNK2A2 CSTB CSTF2T CTBP2 CTNNA1 CTNNA2 CTNNB1 CTNND1 CTNND2 CTPS1 CTPS2 CTR9 CTSB CTSD CTTNBP2NL CUL1 CUL3 CUL4A CUTA CWC27 CXADR CYB5B CYCS CYFIP1 CYP51A1 CYRIA CZIB DAG1 DARS1 DAZAP1 DBI DBN1 DCHS1 DCLK1 DCLK2 DCPH1 DCTD DCTN2 DCTN3 DCTN4 DCTN6 DCTPP1 DCX DCXR DDAH1 DDAH2 DDB1 DDOST DDR1 DDRGK1 DDT DDX1 DDX17 DDX18 DDX23 DDX3X DDX46 DDX5 DDX50 DDX6 DECR1 DEK DERA DERL1 DHCR24 DHX15 DHX57 DHX9 DIABLO DIAPH1 DIS3 DKC1 DLAT DLD DLST DNAJA2 DNAJB6 DNAJC11 DNAJC13 DNAJC17 DNAJC3 DNAJC8 DNM1 DNM1L DNMBP DNMT1 DNMT3A DOCK1 DPF2 DPY19L1 DPY30 DPYSL3 DPYSL4 DPYSL5 DST DSTN DUSP3 DUT DYNC1I2 DYNC1LI1 DYNC1LI2 DYNLL1 DYNLL2 DYNLRB1 DYNLT1 ECH1 ECHS1 ECI1 ECI2 EDC3 EDC4 EEA1 EEF1A1 EEF1A2 EEF1B2 EEF1G EEF2 EEFSEC EHD1 EHMT2 EIF2AK2 EIF2B1 EIF2S2 EIF2S3 EIF3A EIF3B EIF3C EIF3D EIF3E EIF3F EIF3G EIF3H EIF3I EIF3K EIF3L EIF3M EIF4A2 EIF4A3 EIF4B EIF4E EIF4G1 EIF4G2 EIF4G3 EIF5 EIF5A EIF5B ELAC2 ELAVL1 ELAVL2 ELAVL3 ELOA EMC1 EMC7 ENAH ENDOD1 ENO1 ENO2 ENOPH1 ENSA EPB41 EPB41L2 EPB41L5 EPHA3 EPHX2 EPM2AIP1 EPN1 EPS15L1 ERAP1 ERBIN ERG28 ERGIC1 ERLIN2 ERO1A ERP44 ESD ESYT1 ETFA ETFB EWSR1 EXOC1 EXOC3 EXOC4 EXOC7 EXOSC10 EXOSC2 FABP5 FADS3 FAF1 FAM120A FARP1 FARSA FARSB FASN FASTKD4 FBL FDFT1 FDPS FDXR FEN1 FERMT2 FGFBP3 FH FHL1 FIP1L1 FKBP1A FKBP2 FKBP3 FKBP4 FKBP5 FKBP8 FLII FLNB FLNC FLOT1 FNBP1L FNTA FOCAD FRYL FSCN1 FSD1 FTO FUBP1 FUBP3 FXR1 FYN G3BP1 GAA GABARAPL2 GAK GALK1 GALNT1 GALNT2 GANAB GAP43 GAPDH GAPVD1 GART GATAD2A GATAD2B GATD3 GATM GBA1 GBE1 GBF1 GCN1 GDAP1L1 GDI1 GDI2 GEMIN5 GET3 GFM1 GFPT1 GGA1 GGA2 GGCT GGH GHITM GIGYF2 GINS2 GLDC GLIPR2 GLO1 GLRX3 GLUL GLYR1 GMFB GMPPA GMPS GNA11 GNA13 GNAI2 GNAI3 GNAO1 GNAQ GNB4 GNG2 GNPAT GNPDA1 GNS GOLGB1 GOLPH3 GORASP2 GOT1 GOT2 GPAA1 GPC1 GPC2 GPC4 GPI GPSM1 GPT2 GPX1 GRB2 GRHPR GSK3B GSN GSPT2 GSR GSS GSTM2 GSTM3 GSTO1 GSTP1 GTF2F1 GTF2F2 GTF2I GTF3C1 GTF3C2 GTF3C3 GYS1 H1-10 H1-2 H1-4 H1-5 H2AC12 H2AC20 H2AC7 H2AX H2AZ1 H2AZ2 H2BC11 H2BC12 H2BC12L H2BC13 H2BC14 H2BC15 H2BC17 H2BC18 H2BC21 H2BC26 H2BC3 H2BC5 H2BC9 H6PD HACD3 HACL2 HADH HADHA HADHB HAGH HARS1 HAT1 HBS1L HCFC1 HDAC1 HDAC2 HDGF HDHD5 HDLBP HEBP1 HECTD1 HEXA HEXB HGH1 HGS HIBADH HINT1 HINT2 HIP1 HK1 HK2 HMBS HMGB1 HMGB2 HMGB3 HMGCS1 HNRNPA0 HNRNPA1 HNRNPA2B1 HNRNPA3 HNRNPAB HNRNPC HNRNPD HNRNPDL HNRNPH1 HNRNPH2 HNRNPH3 HNRNPK HNRNPL HNRNPLL HNRNPM HNRNPR HNRNPU HNRNPUL1 HNRNPUL2 HOOK3 HP1BP3 HPF1 HRAS HSD17B10 HSD17B12 HSDL1 HSDL2 HSP90AA1 HSP90B1 HSPA1L HSPA4 HSPA4L HSPA5 HSPA6 HSPA8 HSPA9 HSPB1 HSPD1 HSPE1 HSPH1 HTATSF1 HTT IARS1 IARS2 IDH1 IDH2 IDH3A IDI1 IGBP1 IGF2BP1 IGF2BP2 IGF2BP3 IGF2R IGFBP2 IK ILF2 ILF3 ILK IMMT IMPACT IMPDH2 INA INPPL1 INTS9 IPO11 IPO4 IPO5 IPO7 IQGAP1 IQSEC1 IRF2BP2 IRF3 IRGQ ISG15 ISOC1 ISOC2 ISYNA1 ITGA5 ITGA6 ITGA7 ITGB1 ITGB8 ITPA ITSN1 IVNS1ABP IWS1 JPT1 JUP KARS1 KCMF1 KDM1A KDM3B KHDRBS1 KIDINS220 KIF11 KIF1A KIF5A KIF5B KIF5C KIFBP KLC1 KLC2 KPNA2 KPNA4 KRAS KRT85 KTN1 KYAT1 LAMC1 LAMTOR3 LANCL1 LAP3 LAS1L LAT LBR LCMT1 LDHA LDHB LDLR LETM1 LGALS3 LGALS3BP LIG1 LIG3 LIMA1 LIMS1 LLGL1 LMAN1 LMF2 LMNA LMNB1 LONP1 LPCAT1 LPP LRIG1 LRP1 LRP2 LRPPRC LRRC40 LRRC4B LRRC59 LSM1 LSM2 LSM4 LSM7 LTA4H LUC7L LUC7L3 LYPLA1 LYPLA2 LZIC MACF1 MAGED1 MAGED2 MAGED4 MAGI1 MAGOH MAN2B1 MAN2C1 MANF MAP1B MAP1LC3B MAP1S MAP2 MAP2K1 MAP2K2 MAP2K4 MAP2K6 MAP4 MAP4K4 MAP7D1 MAPK1 MAPK10 MAPK3 MAPKAPK2 MAPRE1 MARCKS MARCKSL1 MARK3 MAT2A MAT2B MATR3 MAVS MBD3 MCAM MCM2 MCM3 MCM4 MCM5 MCM6 MCM7 MCMBP MCTS1 MDH1 MDH2 MDK MDP1 ME2 MEAK7 MED1 MEGF10 MEIS1 MEMO1 MESD MEST MFGE8 MGST3 MICAL1 MIF MKI67 MLEC MLLT11 MMS19 MMUT MOGS MPDZ MPI MPST MRC2 MRPL12 MRPL23 MRPL37 MRPS31 MRPS7 MRPS9 MSH2 MSH6 MSI1 MSI2 MSN MT-CO1 MT-CO2 MTA1 MTA2 MTAP MTCH1 MTCH2 MTHFD1 MTOR MTR MTREX MTTP MTX2 MVB12B MVD MVK MYEF2 MYG1 MYH10 MYH9 MYL6 MYO1B MYO5A MYO6 MYO9B NAA10 NAA15 NAA25 NAA50 NACA NADK2 NAGK NAMPT NANS NAP1L1 NAP1L4 NASP NAV1 NAXE NCALD NCAM1 NCAPD2 NCAPG NCAPH NCKAP1 NCOA5 NCSTN NDRG3 NDRG4 NDUFB9 NDUFS1 NDUFS4 NDUFV1 NEDD4L NEFL NEFM NEK9 NELFA NEO1 NES NIBAN2 NIF3L1 NIPBL NIPSNAP1 NIT2 NKX6-1 NLN NME1 NME7 NMT1 NNT NOL6 NOLC1 NOMO1 NOMO2 NOMO3 NONO NOP56 NOP58 NOVA2 NPC1 NPEPPS NPLOC4 NPM1 NRAS NRBP1 NRCAM NRDC NSDHL NSF NSFL1C NSUN2 NT5C NT5DC2 NUCB2 NUCLEOLIN NUDC NUDCD1 NUDCD2 NUDCD3 NUDT12 NUDT21 NUFIP2 NUMA1 NUP133 NUP155 NUP160 NUP188 NUP205 NUP210 NUP214 NUP35 NUP50 NUP54 NUP58 NUP62 NUP85 NUP88 NUP93 NUP98 NUTF2 NXF1 NXN OAT OGA OGDH OGT OLA1 OPA1 ORC3 OSTC OTUD6B OXCT1 P3H1 P4HA1 P4HB PA2G4 PABPC1 PABPC4 PACSIN2 PAFAH1B3 PAICS PAIP2 PAK1 PAK2 PALLD PALM PALM2AKAP2 PANK4 PAPOLA PARK7 PARP1 PBX1 PC PCBP1 PCCA PCM1 PCMT1 PCNA PCYOX1 PCYT1A PDAP1 PDCD6IP PDIA3 PDIA4 PDIA6 PDLIM1 PDLIM3 PDLIM4 PDS5A PDS5B PDXK PEA15 PEBP1 PEF1 PEG10 PEPD PEX14 PEX19 PFAS PFDN2 PFDN5 PFKL PFKP PFN1 PFN2 PGD PGK1 PGM1 PGM3 PGM5 PGRMC1 PHB1 PHB2 PHF6 PHGDH PHLDB1 PHPT1 PHYHIPL PICALM PIGS PIH1D1 PIK3C3 PIN1 PITRM1 PKM PLAA PLCD1 PLCG1 PLD3 PLEC PLEKHA5 PLIN3 PLOD1 PLOD3 PLPBP PLS3 PLXNA1 PLXNB1 PMPCA PMVK PNN PNPO PNPT1 POFUT1 POFUT2 POLA1 POLD1 POLD2 POLR2A POLR2B POLR2C POLR2E POLR2G POLR2J PON2 POR POU3F2 PPA1 PPA2 PPIB PPID PPIF PPIL1 PPM1F PPME1 PPP1CA PPP1CB PPP1CC PPP1R12A PPP1R14B PPP1R21 PPP1R8 PPP2CA PPP2CB PPP2R1A PPP2R5C PPP2R5D PPP4R1 PPP4R3A PPP6R3 PPT1 PRCP PRDX1 PRDX2 PRDX3 PRDX4 PRDX5 PRDX6 PREP PREPL PREX1 PRIM2 PRKAA1 PRKAG1 PRKCSH PRKDC PRKRA PRMT1 PRMT5 PRP4K PRPF19 PRPF3 PRPF31 PRPF38A PRPF4 PRPF40A PRPF6 PRPF8 PRPS1 PRPSAP1 PRPSAP2 PRRC1 PRRC2A PRRC2C PRXL2A PSAP PSAT1 PSIP1 PSMA1 PSMA2 PSMA4 PSMA5 PSMA6 PSMA7 PSMB1 PSMB2 PSMB3 PSMB6 PSMC1 PSMC3 PSMC4 PSMC5 PSMD1 PSMD10 PSMD11 PSMD13 PSMD14 PSMD7 PSMD8 PSME1 PSME2 PSME3 PSMF1 PSPC1 PSPH PTBP1 PTBP2 PTGES3 PTGR2 PTK7 PTPA PTPN1 PTPRF PTPRS PUDP PURB PXDN PXMP2 PXN PYCR1 PYGB PYGL QDPR QKI QPRT QRICH1 QTRT2 RAB11A RAB14 RAB1A RAB1B RAB21 RAB31 RAB3GAP1 RAB5C RAB7A RABL2B RACK1 RAD21 RAD23A RAE1 RALB RALGAPB RALY RAN RANBP1 RANBP2 RANBP3 RANGAP1 RAP1GDS1 RARS1 RASA1 RAVER1 RB1 RBBP4 RBBP7 RBBP9 RBM22 RBM25 RBM3 RBM39 RBM4 RBM4B RBM5 RBM7 RBMX RBP1 RBPMS RBSN RCC1 RCC2 RCN1 RCN2 RCOR2 RDH11 RECQL REEP3 RFC4 RFC5 RFTN2 RFX3 RHOA RIC8A RIF1 RMDN3 RNASEH2A RNF40 RNH1 RNPEP RNPS1 RO60 ROBO1 RP2 RPA1 RPA2 RPA3 RPAP1 RPIA RPL10A RPL11 RPL12 RPL14 RPL15 RPL17 RPL18 RPL18A RPL22 RPL22L1 RPL23 RPL23A RPL24 RPL26 RPL27A RPL3 RPL32 RPL37A RPL38 RPL4 RPL6 RPL7 RPL7A RPL8 RPL9 RPLP0 RPLP1 RPLP2 RPN1 RPN2 RPRD1B RPS10 RPS11 RPS12 RPS13 RPS17 RPS19 RPS2 RPS20 RPS24 RPS25 RPS3 RPS4X RPS6 RPS6KA1 RPS7 RRBP1 RRM1 RSL1D1 RSU1 RTCB RTN1 RTN4 RUFY3 RUVBL1 S100A13 S100B SACS SAE1 SAFB SALL1 SAMM50 SAP30 SAR1A SAR1B SARM1 SARS2 SART3 SCAF8 SCARB2 SCCPDH SCFD1 SCLY SCP2 SCRIB SCYL2 SDCBP SDHA SDK2 SDR39U1 SEC16A SEC23A SEC23B SEC23IP SEC24A SEC24B SEC24C SEC31A SEC61A1 SEC63 SEH1L SEL1L SELENOH SEPHS1 SEPTIN11 SEPTIN5 SEPTIN6 SEPTIN9 SERBP1 SERPINB6 SERPINH1 SET SETDB1 SF3A1 SF3A3 SF3B2 SF3B3 SF3B4 SFPQ SFXN1 SGPL1 SH3BGRL3 SH3BP4 SH3GL1 SH3GLB1 SH3GLB2 SH3PXD2B SHMT2 SHPK SIGMAR1 SIN3A SKIC2 SKIC3 SKIC8 SKP1 SLC12A2 SLC1A3 SLC25A1 SLC25A12 SLC25A22 SLC25A24 SLC25A3 SLC25A5 SLC25A6 SLC5A3 SLIRP SLK SMAD2 SMAD3 SMAD4 SMARCA5 SMARCB1 SMARCC1 SMARCC2 SMARCD1 SMC1A SMC2 SMC3 SMC4 SMCHD1 SMG8 SMG9 SMS SMU1 SNRNP200 SNRNP40 SNRPA1 SNRPC SNRPD1 SNRPD2 SNRPE SNU13 SNW1 SNX1 SNX2 SNX27 SNX3 SNX4 SOD2 SORBS2 SORT1 SOX21 SOX3 SOX9 SPAG9 SPART SPC24 SPC25 SPCS1 SPECC1 SPTAN1 SPTBN2 SQLE SQSTM1 SREK1 SRGAP3 SRI SRM SRP14 SRP54 SRPK1 SRPRA SRPRB SRRM1 SRSF1 SRSF3 SRSF5 SRSF7 SSB SSBP3 SSRP1 ST13 STAT1 STAT3 STIP1 STK24 STK39 STK4 STMN1 STOML2 STRAP STRBP STRN3 STT3B STUB1 STX12 STX16 STX7 SUB1 SUCLG1 SUFU SUGP2 SUGT1 SUMO2 SUN2 SUPT16H SUPT6H SURF4 SVIL SWAP70 SYAP1 SYMPK SYNCRIP SYNE2 TAGLN TAGLN2 TAGLN3 TALDO1 TARDBP TARS1 TBC1D5 TBCA TBCD TBCE TCERG1 TCF25 TCOF1 TCP1 TERF2 TES TEX10 TFAM TFG TFIP11 TGFB1I1 THOC1 THOC5 THRAP3 THUMPD1 THYN1 TIA1 TIAL1 TIGAR TJP1 TJP2 TKT TLN1 TLN2 TM9SF2 TM9SF3 TMED10 TMED2 TMED4 TMED9 TMEM165 TMEM205 TMEM43 TMOD2 TMPO TMSB4X TMX1 TMX3 TNPO1 TNPO3 TOLLIP TOM1 TOMM34 TOMM40 TOMM70 TOR1AIP2 TP53BP1 TP53BP2 TPD52L2 TPI1 TPM1 TPM3 TPP1 TPP2 TPR TPT1 TRIM24 TRIM25 TRIM28 TRIP13 TRIR TRNT1 TRRAP TSC2 TSFM TSLIG3A TSLIG3B TSNAX TTC1 TTC28 TTC9C TTI1 TTLL12 TTYH1 TTYH3 TUBA1C TUBA8 TUBB2A TUBB2B TUBB6 TUBG1 TUBGCP2 TUFM TWF1 TWF2 TXN TXNDC12 TXNL1 TXNRD1 TYMS U2AF1 U2SURP UBA1 UBA3 UBA5 UBA6 UBAP2L UBE2A UBE2B UBE2G1 UBE2I UBE2L3 UBE2L6 UBE2M UBE2N UBE2O UBE2Z UBE4B UBLCP1 UBQLN2 UBQLN4 UBR5 UBTF UBXN7 UCHL1 UFL1 UFM1 UGDH UGP2 UMPS UQCC1 UQCRB UQCRC1 UQCRC2 UQCRFS1 UROD USO1 USP11 USP39 USP4 USP5 USP7 USP9X UTRN VAMP2 VANGL2 VAPA VAPB VARS1 VAT1 VBP1 VCL VCP VDAC1 VDAC2 VDAC3 VIM VIRMA VLDLR VMA22 VPS25 VPS26B VPS28 VPS29 VPS33A VPS33B VPS37B VPS45 VPS4B VPS52 WASF1 WASHC2C WASL WBP11 WDR1 WDR18 WDR33 WDR44 WDR47 WNK1 WRNIP1 XPNPEP1 XPO1 XPO5 XPOT XRCC1 XRCC5 XRCC6 XRN2 YAP1 YBX1 YBX3 YES1 YIF1B YTHDF1 YTHDF3 YWHAB YWHAE YWHAG YWHAH YWHAQ YWHAZ ZFR ZMPSTE24 ZMYM2 ZMYND8 ZNF207 ZNF219 ZNF22 ZNF532 ZNF638 ZYX
Column: tp2015118x3.xlsx-SIT5_WGCNA_module_connectivity-Unnamed_1
Caption: Click here for additional data file

Paper: PMC4930118
